Paper: PMC13697823
Gene lists read by software from the paper's tables and supplementary files (Rummagene). Names were converted to human gene symbols, whatever the organism studied; row order is not kept.

Column: v1.xml-Table_1-Carbons
Genes (8): C5, C6, C3, C7, C12orf57, C2, C9, C4A
